Paper: PMC7842657
Gene lists read by software from the paper's tables and supplementary files (Rummagene). Names were converted to human gene symbols, whatever the organism studied; row order is not kept.

Column: v1.xml-Table_2-GENE
Genes (8): BANF1 CXCR6 DDX23 EFR3B MAP2K5 POMC PROK2 TMEM18
